Paper: PMC11272547
Gene lists read by software from the paper's tables and supplementary files (Rummagene). Names were converted to human gene symbols, whatever the organism studied; row order is not kept.

Column: Table1.DOCX-0-symble
Genes (26): MSANTD1, ARHGAP15, WBP2NL, CAD, RTP5, LRPPRC, SNU13, CCSER1, QTMAN, UBE2D3, SLC39A8, HTT, SPHKAP, HAUS3, ITGB6, CCDC134, UBA6, ZAR1, NOP14, EP300, DNAJC5G, MANBA, CISD2, OTOF, ZNF396, SLC75A1

Column: Table1.DOCX-1-ID
Genes (90): TANK, RHOF, ABHD16A, DNAJC18, ITPKA, CHP1, BAG6, TMEM106B, PROB1, TMOD2, SLC22A4, FHIP2B, RPE, TOP2B, SPATA24, TMEM258, HLA-DRB1, MMAB, TTC12, VARS2, HPD, RCOR1, FMNL3, ARHGEF10, MSH5, FADS1, CDK2AP1, BMP8A, PBX2, USP37, LSR, ARL11, NEK11, CCDC134, MON1A, ZNF23, ZCCHC4, ARHGAP1, CNOT9, LRPPRC, HLA-DQB1, SUMF1, SLC22A5, DDX39B, AMT, GMPPB, ANKK1, HLA-DRB5, RBM6, HLA-DQA2, GRPEL1, ZNF24, MST1, ABO, GAPT, CUL9, LIME1, TMCO6, RTF1, HLA-DQA1, HLA-DQB2, ARFRP1, CACYBP, PPP6C, SNU13, DDAH2, PRRC2A, SLC44A4, CRLF3, HTT, MST1R, LANCL1, AGER, C5orf34, ZBTB20, DAG1, RCC1L, BAG5, RGS12, NUDT18, NME7, CLN8, HPCAL4, MVK, DDR1, ERO1A, UBA7, PABPC4, ACSF3, CENPM
